Paper: PMC6754584
Source: Rummagene, which extracts columns of genes from supplementary tables. Genes are given as human symbols even where the study used another organism, and not in the table's order.

Column: pnas.1901156116.sd02.xlsx-S2_cancerSpecific_hotspot_comms-geneName; pnas.1901156116.sd01.xlsx-S1_pancan_hotspot_communities-geneName
Genes (75): ACSM2A, AGO1, AGXT, AKT1, ARHGEF11, BRAF, BTK, C3, C5, C6, CA2, CBL, CCND1, CD38, CDC7, CDK4, CFH, CTNNB1, CYP2E1, DDB1, EGFR, ENPEP, ERBB2, ERBB3, ERCC8, FGF1, FGF10, FGFR2, FKBP1A, FOLH1, FUS, HRAS, HSD11B1, IDH1, IDH2, KDR, KRAS, KYAT1, LDLR, MACROH2A1, MAD1L1, MAOB, MAP2K1, MAPK1, MTOR, MYH7, NCAM2, NR1I3, NRAS, PCSK9, PIK3CA, PIK3CG, PIK3R1, PIM1, PPP2CA, PPP2R1A, PPP2R3B, PTEN, RAF1, RASA1, RHOA, RHOB, ROCK1, RXRA, SOS1, SPOP, SREBF2, STXBP2, TNPO1, TNPO3, TP53, TP53BP1, VAV1, VHL, XDH

Column: pnas.1901156116.sd06.xlsx-S6_diff_expression-geneName
Genes (60): ABL2, ACACA, ADGRB3, ALK, APC, ARHGEF11, BLM, C6, CBLB, CREBBP, CTNNB1, DOCK2, DPP6, EGFR, EP300, ERBB2, ERBB3, ERBB4, FGA, FGFR2, FLT1, GRIA2, GRM1, GRM5, HRAS, HUWE1, IDH1, IGF2R, KCNH2, KDR, KIT, KRAS, LRP6, MASP1, MET, MTOR, MYH7, MYH9, NCOR1, NFE2L2, NRAS, NRP2, PIK3CA, PIM1, PTEN, PTPRD, PTPRF, RET, RNF43, ROR2, ROS1, RYR3, SLK, SPEN, SPTA1, TIAM1, TP53, TRIO, VAV1, VHL
